Gene lists read by software from the paper's tables and supplementary files (Rummagene). Names were converted to human gene symbols, whatever the organism studied; row order is not kept.

Genes (5): PMS2, L1CAM, MSH2, MSH6, MLH1
Column: jpm-11-00048.nxml--Antigen
Caption: autostainer (Ventana Medical Systems, Tucson, AZ, USA) [23,24]. The antibodies used are listed in **Table 1**  Antibodies used for immunohistochemical staining of MMR-proteins and L1CAMMLH1PMS2MSH2MSH6L1CAM

Paper: PMC7830511
